Paper: PMC7484674
Source: Rummagene, which extracts columns of genes from supplementary tables. Genes are given as human symbols even where the study used another organism, and not in the table's order.

Column: ijmsv17p2063.nxml--Symbol
Caption: The result of univariate Cox analysis showed 7**6**  Multivariate Cox regression analysis of 9 genes used for constructing the prognostic modelTFF3EPDR1MACROD1ARHGEF12AMMECR1NFATC2HES6PLEK2SNCA
Genes (9): AMMECR1 ARHGEF12 EPDR1 HES6 MACROD1 NFATC2 PLEK2 SNCA TFF3
